Source: Rummagene, which extracts columns of genes from supplementary tables. Genes are given as human symbols even where the study used another organism, and not in the table's order.

Genes (6): CA10, CA12, CA13, CA14, CA2, CA8
Column: RA-012-D1RA09466A.nxml--Compound_code
Caption: which are similar to those of the standard insecticide flupyradifurone, which are given in **Table 6**  Insecticide likeness of cinnamic acid analoguesaCA2CA8CA10CA12CA13CA14ACA4ACA2CATD2Flupyra difurone (standard)Limits (as per)

Paper: PMC8961603
